Paper: PMC12171680
Gene lists read by software from the paper's tables and supplementary files (Rummagene). Names were converted to human gene symbols, whatever the organism studied; row order is not kept.

Column: MRD-92-e70035.nxml-Table_1-Gene_symbol
Genes (29): TMEM45A TAGLN2 CADM1 HTRA3 CD36 TFPI SLC12A8 IGF2 ANGPT2 NRK GBP2 SMAGP RGS5 PALLD KLHL4 EDIL3 LHCGR PBX1 PLIN2 RUNX2 PROK1 CTNNAL1 TNS3 SLC6A9 CCN5 SCN9A TSPAN12 ALCAM DHCR24

Column: MRD-92-e70035.nxml-Table_2-Gene_symbol
Genes (30): SOWAHC CMTM3 FGFBP2 PTGER2 NOS2 VCAN LIMS2 PLAT ACAN DDAH1 ZNF331 CRIPTO ANKRD6 FST NSG1 VIT ALKAL2 AMH VSTM4 SPSB1 FAM110C CRHBP NECTIN1 USPL1 CHAC1 SERPINA3 CMKLR2 S100B TMEM106A CHST1

Column: MRD-92-e70035.nxml-Table_3-Gene_symbol
Genes (21): SORL1 COTL1 CCN5 GABRA5 GALNT10 SUN1 SPHKAP PPFIBP1 FBXL20 FRMD6 PBX1 CCDC3 ERG TESC DACH1 DENND2B IQGAP1 ITGB5 TANC1 YAP1 CD36
